Paper: PMC7852318
Source: Rummagene, which extracts columns of genes from supplementary tables. Genes are given as human symbols even where the study used another organism, and not in the table's order.

Column: mmc1.docx-0-Gene
Caption: Supplementary material
Genes (20): MMP9 SRGN CCNB1 SNAI1 LIF KLF4 MMP14 GFAP MSI1 TIMP1 GAPDH IL6 SERPINE1 MMP2 CDK6 NES CXCR2 CCNA1 SOX2 CCND1
